Source: Rummagene, which extracts columns of genes from supplementary tables. Genes are given as human symbols even where the study used another organism, and not in the table's order.

Genes (966): MRPL13, EED, RNASEL, PEX12, NOP58, IL10RA, PRKAB2, CLK1, PPIH, DPH2, WDR55, GRPEL1, ERCC5, IDE, ARHGAP1, HNRNPF, TACC3, GPSM3, U2SURP, NHP2, EVI2B, CD244, SLC9A6, HSP90AB1, UBA5, GALT, ALOX5AP, FLOT1, MAP3K8, RABGGTB, SORD, TOMM70, TYW3, CCDC93, S100A4, CLSTN1, NDUFS4, ZZEF1, KLHL24, GIMAP8, NBPF14, PIP4K2A, JADE2, PTS, TRIB1, RBL2, INTS9, ABCC4, MAN2B1, PPM1A, CD3G, SNN, POMP, SLC19A2, ATPSCKMT, TRIM52, MEN1, HIBCH, ZNF44, VAMP5, ATF3, NOP16, REL, HSPA9, FBXO3, SARAF, LYRM4, ZDHHC16, BASP1, FBXO42, MAP2K2, RCAN3, AAGAB, TNRC6B, SLC39A8, NKTR, FOXO3, LXN, UTP4, RAB32, SLC35F2, WBP4, DUSP6, NAXE, FAM76A, DAD1, TOMM40, ADCK2, PRMT2, CRTAP, SEC23B, GAB2, MRPL12, GNPNAT1, PPIL1, LTV1, MAP4K4, ZNF614, RNF24, PCSK7, NAA15, TXNL1, PRDX2, KCNA3, NR2C1, HDHD5, CD80, CNPY4, YBX3, PLAGL2, ATG16L1, HK2, UBQLN4, GAB3, RPRD2, CAMKK2, ACBD6, MAP7D3, FAM120A, SPG7, MCOLN2, PSMA6, ZNF346, HIF1A, SLC7A5, MRPL47, S100PBP, CRBN, ZFR, CAST, TMEM63A, FAM174A, USP20, RNF113A, PLCG1, ZNG1A, SNRPF, CCP110, VPS11, ZNF211, PDAP1, HDC, CTSD, G3BP1, IL24, KBTBD8, IFFO1, NDUFA1, RAB31, QTMAN, NR3C1, SEC61G, ARHGDIB, GOLGB1, NUP188, NUP43, HAX1, DCTD, CD52, NUP93, MAGOH, GIMAP1, PSMA4, JMJD1C, SIAH2, TXNRD1, PTTG1IP, HMGN1, LY9, MTMR3, ZNF485, GTPBP4, TRUB1, RNF44, LAPTM5, CARM1, CENPL, DDI2, LETMD1, DTD1, PIAS1, CDC14A, CCR8, RETSAT, TNFRSF4, GLRX2, FNDC3B, MICAL1, GIMAP7, ERI3, RSL24D1, SAP130, LAX1, HNRNPA3, TCTN3, ISOC1, KLRG1, FLI1, MED13L, SNRPB2, ZNF831, EBP, POLR1B, PFKP, SF3B6, SLC4A5, SLC41A2, VARS1, LDAF1, TIPE2, ZFAND2B, TMEM38B, TRAF4, DNAJB11, SLC16A1, MRPL19, MAP3K1, ANAPC10, NOC3L, UBE2D1, CEP295, TMEM71, EVI2A, NSUN4, EIF2S1, AKAP12, PSPH, MPP7, PSMB2, KAT6A, SGSM3, CCDC86, SCARB2, PTPN4, PGD, ABHD14B, MXI1, DNPEP, SFI1, MGAT1, TSPO, ATG4B, ANP32E, BAG2, IKZF2, LRRC32, KLRB1, CD300A, NUCLEOLIN, ATXN7, TWSG1, FANCL, MAT2A, RIOK1, GLG1, PITRM1, SLC38A5, LRPPRC, EBPL, TIMM8A, RIPOR2, RAN, MAGED1, RORC, DNAJC11, TSR1, DUSP2, SLC9B2, MRRF, IPO5, LYN, BMAL1, ZCCHC14, ITGA4, IL12RB2, FLVCR2, NFKBIA, CDK7, ITGB1, NAA16, PPP1R3D, CDC42SE1, AGPAT4, TGFBR2, TGFBR3, PPP3CA, ELAPOR2, LSM5, DCXR, GPT2, KGD4, KIZ, TMX2, TFAM, EIF4EBP1, RNF125, AMFR, SLC5A3, PSMB1, BRWD1, QTRT2, PSMB3, SLC5A6, PRMT6, TAF4B, PIK3CG, IMPDH2, SLC25A39, SMAD5, MSL3, SOCS3, ADAM19, ENTPD1, NUDT2, EMG1, PURB, TOGARAM1, RDH10, HOMER1, NSDHL, CCDC28A, SSR2, CLK4, SCAMP1, SLC17A5, AUH, SCFD2, KLF11, NAT10, SLFN5, GOLGA2, BLM, MAGOHB, SEC22C, PSMA7, ETS1, SHISA5, ACLY, PNRC1, RGS18, PIK3R1, SPTAN1, MRPL16, GRAMD2B, GLCCI1, SRPRB, P2RY8, LAYN, HSP90AA1, ANKRA2, CCT3, MIA2, TOMM40L, FARS2, RCL1, ARHGEF12, PKN1, GOLGA8B, GPN3, MYO1F, TTC9C, CLN3, MLEC, ALG14, IL1R1, PACS1, MRPS15, FKBP4, TFRC, CD55, YIF1A, DUSP4, SATB1, UXS1, YIPF3, CARS1, LRP8, HSP90B1, STRIP1, OSBPL2, BCS1L, NOLC1, ZKSCAN8, WDR13, SERINC5, GPRASP1, ZNHIT6, POU2F2, PRMT5, ATP5PF, NLRC3, MTMR4, NOP14, NIP7, RRP1B, SSX2IP, GRAP2, RTCA, ACTB, PI4KA, NOL10, ING4, TUBA1C, URB2, SLC6A6, RPL13, YES1, POLR2H, EIF4A1, EIF2B2, DDHD1, MRPS7, CASK, HPSE, ANP32A, FCER1A, COX7A2, CD83, PRDM8, INTS12, PSMD7, SSBP2, ZBED2, ABCF2, HSD17B11, GSTK1, GIMAP4, CDK2, MRPL21, BET1L, MAU2, BNIP3L, SNF8, DKC1, KIF21A, CMTM7, ELP4, STIP1, HNRNPAB, PRKD3, GLA, TRAP1, SORL1, ANP32B, TAF1A, IFNAR2, PSEN1, LPCAT4, TPRG1L, TRIAP1, IL17F, MICB, HERPUD2, ATP5MC3, CEP68, DPH6, WDR45, POLE4, PDE6D, SLC10A7, SERBP1, APBB1IP, PLXNC1, NR4A3, VDR, PFDN2, EIF2B3, COX6C, TANGO6, KLHL7, STT3A, LUC7L, TXK, SLFN11, LAMTOR5, TNRC6A, CHAC1, RFX3, CASP8, ECHS1, DGKA, TRIB2, MRPS28, ZDHHC21, PPAN, USF2, CTDSP2, ARAP1, PARP8, MRPS23, RBM33, EHBP1, UCK1, E2F5, AMPD3, SET, GNL3, CCT8, ADCY7, UQCRQ, CCNG2, SRP19, TEX264, PSMC1, ESYT2, STX10, SLC25A43, POLA1, PIAS3, PHAX, POLR2K, CSGALNACT1, FAM8A1, LRRC42, GSTP1, PAQR8, RNF220, TMX4, ATP6V0E1, MYSM1, MAPK6, PMM2, CCDC97, SND1, METTL2B, BTN2A1, CENPT, MRPS16, CALCOCO1, GHITM, MYH9, PRKCA, RNASET2, IFRD2, LRRC37B, EXOSC9, IDH3A, CCNL2, CDR2, TRIM25, SMAD3, SDC4, THUMPD2, SUN1, EVL, UBA7, GTF2A2, MRPL51, HLA-DQA1, MARS2, PDP1, KBTBD6, MDH1, ZBTB32, AKAP13, POFUT1, APPL2, KCTD2, PSMD14, NDUFB2, PSMD12, UBL5, MRPL50, TP53, AHCY, NPM3, PRDX1, TNFRSF18, CTCFL, RFC3, RFXAP, PDCD11, PCM1, CREM, PPME1, TRAT1, ITM2B, ZNF875, SLC43A1, FNBP4, ZNRF2, RGS2, POLR3H, USP46, XPO5, AGER, GOT1, POLR1F, HEATR1, GPATCH4, DOP1A, MYBL1, NISCH, STAM2, AHSA1, RNF213, MFHAS1, PIGP, MRM2, DYM, MRPL17, EIF1AX, CDC25B, OTULINL, TNFSF11, DPYSL2, TFDP2, DNAJA1, WDR43, HUWE1, IL7R, ANKZF1, DHX33, SLC3A2, PTGDR2, MBIP, CRELD2, PSMD1, GPR180, UTRN, BCAT1, FCMR, UTP15, CYTH1, RPS10, PTGR3, MARCKSL1, GTF2F2, WBP2, CENPB, BCL11B, TNKS2, MS4A3, LYZ, CDK2AP1, XRCC5, RGS16, FAM162A, DNAJA2, PRORP, VEGFA, YWHAG, TRIM23, DCLRE1A, DGKE, VAV3, SESN2, EZH1, ZDHHC20, SIRPG, DDX21, SH2D2A, SLC38A9, UCK2, TCF7, HSPA8, FERMT2, PRKACB, DCPS, NIFK, STK38, NDUFB8, SGPP2, PARK7, NRROS, BACH1, MTSS1, ACSS1, GCSAM, CCDC6, NAB1, MCM6, PDSS1, STOML2, CNPY2, AKAP17A, MOB1B, RPLP1, APOO, SLC12A6, SIT1, LAP3, CHCHD4, CCT7, MRPL15, TMEM164, RICTOR, EIF4E, EDEM1, ADO, TPMT, LIN7C, EGR1, SESN1, LRP10, DCTPP1, ABCC1, MAGEH1, CNOT6L, PA2G4, CD27, MARF1, ARHGAP30, UMPS, TMUB2, COG1, MRPL57, ODF2L, EHMT2, ERGIC1, DCAF13, RNF149, PSMA1, CENPV, MINDY2, TGS1, BBS2, KIN, AP1G2, PCYOX1, PPP1R10, HERC3, LSM3, COQ2, CBX7, ATP2B4, NOM1, HSPA4, PTPMT1, EML4, UTP6, CCR2, GIMAP6, ARL4C, SLC44A2, KMT2A, GCH1, MGAT4A, PPP2R3C, PLEKHJ1, MNAT1, RPL26L1, PATZ1, SLC45A3, NLN, DCP1B, GFM1, HNRNPD, SGK3, RAP2B, KPNB1, PLEKHA1, OGDH, FUS, PTP4A3, NHERF1, METTL5, TNKS, HPCAL1, CITED2, DPH7, TNIP3, IL13, COQ8A, YARS1, RXRB, BATF, UBR4, RRP9, HSPA5, KARS1, TXNIP, SEC11C, GARRE1, SGTB, IFT25, TAGAP, VAMP1, TTC9, ETF1, KIF5C, PIP4P1, HERPUD1, MID1IP1, NDUFAB1, MCM2, FASTKD2, C3AR1, HBP1, CDKN1B, UBA2, SUB1, DOK1, RPL10L, CYP1B1, SLC35B4, MRPL39, MBTD1, MRTO4, PYCR2, YRDC, KDM3A, TOP1, TUBA1B, PASK, FH, HIVEP2, BTG1, PRMT1, CCT4, DENND6A, NELL2, PRKD2, EDEM3, AIMP2, ARL1, ZNF266, TPRKB, NOL7, CKAP2, GIMAP5, CSF1, EPB41, PYCR1, ARHGAP12, PARP12, RPUSD3, PITPNC1, ITGB7, SLC7A1, GIMAP2, ZNF706, SSBP1, STAMBPL1, PSMD11, CPQ, PARP15, UBXN8, SPINT2, ERO1B, COX6A1, CCR3, LDHA, RARG, SNRK, DYRK2, SFXN4, GPRIN3, GPD2, IL18R1, CTPS1, LEPROTL1, CCT2, CARS2, MTCH2, TAF6, TP53INP1, TCP1, ITM2A, PNPO, BHLHE40, GZMB, MS4A2, LRRC8B, UCHL3, ODC1, CCT6A, HEATR5B, CHORDC1, ADD3, WDR70, RBSN, CPA3, PPM1M, CHD6, IL16, TIMP1, STX5, RUVBL2, SERINC1, CCDC69, HNRNPDL, ACTG1, SFXN3, ULBP1, RPL8, NUFIP1, CNNM3, FYB1, PKN2, TBCC, NUP214, HECA, SSH2, POLR3K, RB1CC1, CLNS1A, GPR15, VDAC1, ECI1, GNB5, LRRC8D, CERS5, SOS2, COXFA4, HDAC2, CNPY3, SLC30A1, NADSYN1, ARHGAP10, DALRD3, ERGIC3, TIMM10, KLF12, CTH, TBC1D2B, IRF3, AMD1, TCN1, AGO4, SLC25A32, HELZ, MTERF2, WDR37, MRPS35, IL1R2, KLF9, ENPP3, HSD17B10, CEBPG, IRAG2, PHF21A, PTBP2, PLIN2, PRPS2, SSRP1, ABHD4, BLTP1, COA4, IL10, ZBTB25, SOD1, POLB, ATP13A1, CD247, NELFB, STK10, CCND2, COX7B, JAKMIP1, DENND10, LARP4, TNFRSF9, HSPH1, VPS39, NR4A1, TIPARP, ZNF792, TMEM135, NFKBID, PIGF, RNF38, PLCL2, LIMS1, CCDC126, CAMK2G
Column: supp_gkr444_Table_S1_Activation_specific_genesets.xlsx-activated_TREG_specific-Symbol
Caption: Supplementary Data

Genes (710): ZMYM4, DAAM1, ECE1, RFX1, RUNX1, EME2, TTF2, RWDD3, SLC66A2, CIRBP, PYROXD1, LYRM1, CSTF3, FOS, ZNF574, VPS8, CTNNAL1, ELL, TM7SF3, CXCR5, THAP6, AIM2, ZNF561, PTPN9, EHD4, TMEM63B, DENND4C, DCK, MAP1LC3B2, PIGN, DDA1, SH2B3, DCTN6, GBP3, SLC39A13, P4HTM, NR1H2, REXO1, FHIP1B, BRCC3, RANGAP1, SLC16A7, TMEM216, DTX3L, STK35, MAPK8IP3, ANAPC4, ARL8A, SLC25A40, TRIM41, DMAC2L, RSAD2, SPG21, USO1, IMPACT, APEX2, PPDPF, KLF7, SLAMF7, RNGTT, CYP4V2, DHX38, PIEZO1, SLC66A3, NFKB1, RHOG, NMI, CHKA, GFI1, MYL12A, ECSIT, CNDP2, TNFAIP3, ST6GAL1, PWWP2B, MAL, DPH3, PIP4P2, JAML, GFOD2, ZNF75A, PCYOX1L, STAG1, GRK6, SLC75A1, RHOT1, LPCAT3, EPSTI1, S1PR1, GPR137, WDR73, FAM53C, GTF3C4, SENP2, UBLCP1, ARIH1, NELFA, MTMR14, RUNX3, MUTYH, BTN3A2, APBA2, PDZD11, TRAF3, CTSC, LGMN, KLHL2, ERAP1, HOPX, CSNK1E, FOSL2, DDX60, RBM6, RECQL, HIBADH, SLC35B3, RNF146, LINS1, STRADB, TMTC4, TMEM14C, VWA8, MRPS34, XKR8, C2CD2L, NT5DC1, IL21R, PARP11, CLTB, OAS1, HPS6, RABEP2, SNRPB, ABCA5, PTPN23, PITPNM1, MAN1B1, BAG3, SAFB, TMX1, GPKOW, PIGT, GZMM, TIMM17B, MRPS2, GNA15, ITPKC, GCHFR, ZDHHC2, EPHX2, IPO8, ARID5A, UBC, RAPGEF1, TMEM116, JUNB, IKZF1, USP36, ATP5F1D, TGIF2, TRADD, RAB5C, IRF2BP2, TRMT13, ABHD10, PHF20, RBM41, DECR1, POLR3E, VPS13C, IRS2, CBX6, DUS3L, NFKBIB, GADD45GIP1, CENPC, ABCA1, ALG6, BTN3A3, AXIN2, NHLRC3, TMEM128, AP3M1, FBXO5, SLFN12L, DHRS4, RPL39L, CERS6, RCE1, IER2, TENT4A, COMMD8, NUDT9, TMEM126B, GLUD2, MEPCE, PDCD2, SNAPC3, CCDC137, GNL1, IFI44, CPNE3, FLYWCH1, DENND4A, GPALPP1, EIF2B4, SIDT2, TCEAL4, SYTL3, TMEM14A, TCEAL8, TBK1, ARFGAP1, FAM89B, TIA1, ARL4A, MFSD1, SIPA1, LMBRD2, CBR4, HTATIP2, NUDCD2, POLR3GL, CAD, BCKDHA, ICE2, RTP4, ZDHHC18, GLUD1, IRF2, CCDC88B, CDCA7L, SMARCAD1, FAM153A, ZDHHC13, EEF1AKMT2, ABCF3, NINJ1, PFKL, IMP4, VPS4A, RFLNB, ARHGEF6, SH3BGRL, VIPR1, DCAF17, IRF2BP1, NDUFB5, ATE1, TMPO, E2F3, GPHN, UGP2, TRIM5, MYO1G, DDX60L, EIF3G, STAP1, AIP, MFNG, SLC35C1, SENP7, SOS1, DEAF1, SLC33A1, MRM3, ARV1, ISM1, CFDP1, COPE, RPS6KB2, DOCK11, RNH1, TFE3, UBN1, MLLT3, MED14, ABHD15, OSBPL3, FUT8, ELOB, ABHD3, SOAT1, BAP1, ORMDL2, NME3, UGDH, STAM, ZNF429, CHIC1, FRYL, SURF2, SMPD2, JRKL, BPGM, ZNF322, SESN3, TRIM14, ABCF1, GCA, PAM, DNAJB12, ARMCX5, WDR91, RASA1, THG1L, IFI44L, ARID5B, OMA1, SLC25A20, HMGN3, ACOT7, LAMTOR3, GPATCH3, MSH2, GTPBP10, MANEA, OSBPL7, DNTTIP1, SSNA1, ATG4C, MLXIP, FIG4, NLK, ZNF701, ZMYM1, STAT2, MAP3K11, TIMM22, ZNF280D, TP53BP2, IFIT5, SNX29, MOGS, SBNO2, TMEM175, TUBB4B, ABCD2, DLG1, ZNF598, NEK1, SLC2A4RG, YWHAB, CGGBP1, NAGPA, RNF25, TNFSF13B, HEXB, PREX1, TBC1D1, CORO1A, LMO7, MLF1, TRIM62, ARHGDIA, ARHGAP25, UBQLN2, ACTN1, EHBP1L1, TPP1, PLAC8, PRKCD, KRT1, LANCL1, PREP, RAP1A, HSPBP1, TRIM28, CCDC90B, CASP7, THEMIS, PFDN4, STX1A, NSUN5, ZFAND2A, LZTS3, ZMYND11, RECK, DOCK9, ANKRD54, TSPAN18, JAK2, SLF2, GATA3, TBCE, GMEB2, SLC25A4, SLC25A19, PPP1R16B, PPP1R18, ATP5F1E, SORBS3, SLC25A36, PIH1D1, WDSUB1, CSTB, PHF23, SLC35A1, LAMP2, ATAD3B, SRRT, BCL7B, ZNF580, TRAFD1, BRMS1, SSBP4, LRRFIP1, TIGIT, SNTB1, HIRIP3, TMEM87B, PIM3, MIB1, RTKN2, AMBRA1, FAAH2, CENPQ, NHLRC2, WDR89, CDC16, DBP, KLC2, TRIM21, SMARCAL1, TSEN54, AKAP11, PRIMPOL, SAP30BP, PEX16, NIF3L1, RDH11, SERTAD1, SLC25A44, CASD1, INPP5F, M6PR, KLF16, ORC3, ARAP2, ATP11C, CD2BP2, IDH1, SLC39A10, ATM, ERAP2, TBC1D22B, HCST, GLIPR2, TUBA1A, THAP1, RNASEH2B, RBM42, SMC2, IKZF5, BCL2L13, CARD8, NR4A2, TMEM140, GPN1, POT1, MED16, MYO9A, CHMP5, PPP3CB, JUN, PUS7L, RBM4, OSTF1, SLC9D1, CHD4, BBS10, GIPC1, LIPT1, ACIN1, EMC3, APOL1, COQ5, TRERF1, PHLDA1, ZNF559, ST8SIA1, MRPL38, KCTD5, ACVR1, RNF126, ARHGEF2, DACT1, MITD1, KLHL18, L3MBTL3, SLC46A3, TMEM168, MPHOSPH9, PIBF1, RB1, IPPK, SNX14, NPRL2, GLO1, SCAF1, ARHGEF7, TNIP2, TNFRSF1B, SELL, USP11, CTBS, TIPE1, LONP1, AP2B1, ACADM, NFKB2, UPF1, DOK2, SPATA2, KRIT1, TRAPPC8, PIP4K2B, ADRM1, TNK2, MAP3K14, CDK9, TFCP2, IFIT2, TUT7, COX15, ZNF160, ZNF441, SMC6, POLG, LRRN3, SP110, STX17, QTRT1, CKAP4, POM121, LYRM7, DDX51, STK11, DERA, CIAO2A, LMNB2, GOLM2, PLCL1, ARL16, TICAM1, EXOC6, ZNF638, DENND3, TSSK3, CD200R1, DUSP10, SH3GL1, NDRG2, GATAD1, AFDN, MYO1C, IER3IP1, ZNF200, ATP6V0B, JMJD6, KLHL36, EBAG9, SAMD9, RASSF7, SLC9A8, DPH1, TMEM218, FOSB, PARN, EIF1AY, ROCK2, MDFIC, SPCS2, ATRX, DGKZ, TTC32, CBR3, ADAM10, KCTD18, CSNK1D, HLTF, C2CD5, PSMG1, AKT2, ZFP82, ETS2, PRIM1, AGO2, SLC25A26, STX7, VCL, MAP1S, PEPD, PRPSAP2, CPOX, EPN1, ATXN1, TRIM22, ESRP2, GBP7, PQBP1, ZNF480, MBLAC2, DAPK3, DUSP14, ATP1A1, CYSLTR1, CENPK, DNAJC24, SETDB2, IDO1, B4GALT3, POC1B, ANAPC2, RGS19, TRPS1, FTH1, IFI6, RAB6A, RRP12, PIM1, WWC3, HSDL2, RCBTB2, DROSHA, MED22, ZNF518A, BRD4, GNG2, MED26, NUMB, ZNF181, SUPT6H, CD96, PPP4C, HPS3, LYST, CCDC107, APBA3, ELMOD2, SYNJ2BP, SLC52A2, PRKCQ, XRCC1, POLDIP3, PDIA4, KCNN4, GUK1, SERTAD2, FBXL6, VPS54, CCR6, TBC1D4, IFI16, SUPT5H, MAFK, RAB4B, ZNF816, HERC6, CARD16, SYNE2, MAST3, AASDHPPT, NPC2, ANAPC13, PRR14, OAS2, GET3, GPR155, RAVER1, CREB1, PDLIM5, SGF29, FUNDC1, AAMP, CPSF2, ZNF558, BCL3, SDHC, ZNF226, RPS19BP1, TAMALIN, PDE7A, IER5, CIC, MAF, TSSC4, MOSPD2, CDK5R1, ZNF439, FAM171A1, LSM8, SLC25A6, ZNF234, CSRNP1, EMD, REXO4, FAM111A, CLASRP, MAT2B, DNAJC13, ZNF687, VPS50, ZNF212, MNT, FAM234A, SDHD, SNX16, ZNF761, ZSCAN26
Column: supp_gkr444_Table_S1_Activation_specific_genesets.xlsx-activated_CD4_Th_specifi-Symbol
Caption: Supplementary Data

Genes (994): GRK2, KLHDC3, SRI, CDK4, ST6GALNAC6, PCIF1, MTIF2, CKS2, IFNG, EMC2, GPR132, DEDD2, RPS6KC1, SLC35H1, HMGCR, PPAT, DARS1, CANX, ERP27, METTL4, PSTPIP1, ZGPAT, BRIX1, TFB1M, MAP4K2, TGDS, HPRT1, TGFB1, CYBA, ZC3H12D, CD81, DARS2, HDAC5, SRBD1, MAK16, RIOX2, ATPAF1, DSE, SLC43A3, PLK3, ABLIM1, PI4KB, RPL18A, PTPRCAP, POLD2, TFB2M, APOL2, GGCT, PMAIP1, RRS1, SAP30, TTC27, ZNF592, ENO2, CEP78, AVEN, RMND5B, LGALS1, RAB10, CBFB, PER1, SPOCK2, ABCE1, ATF1, TSLIG3A, WDFY1, MAGED2, SRSF7, FAM107B, SHMT2, C1GALT1C1, TMC6, DDIT4, HMGCS1, WARS1, TYMP, NFE2L3, NUMA1, DNAJC19, TRMT5, SIK3, SMURF1, MYC, GTF2H5, ASB6, ZFYVE1, PDCD4, ACAT1, HDDC2, LRATD2, FLT3LG, AARS1, PSMA3, RIN3, HGS, FKBP8, MRPL24, ICAM3, BZW2, ZAP70, ZNF581, MTCH1, NUP37, CRY2, TOMM6, HERC1, PDIA6, NARS1, RPS15, LACTB2, GSE1, EBNA1BP2, FCHSD2, MAD2L1, KRR1, SMURF2, RNPEPL1, EXOSC8, RGS14, GTF2H2, ATXN10, RASA3, SKAP2, SKIL, IL27RA, CMC1, AGA, RHOT2, MCM7, AHCYL1, TTC7A, TNFRSF1A, NR1D2, FARSB, ACD, RNF19B, EFHD2, NOSIP, RBBP8, TBC1D25, LDLRAP1, CNN2, PIGY, PLCD1, NDE1, ZBTB4, DNAJC5, SRRM2, HPCAL4, CCL20, DENND1C, DCUN1D5, RPIA, MAP4, GTF3C6, PLEKHO1, KDM5C, LAT, TP53I13, SPIDR, MRPL3, CDK16, CYTH2, HSD17B7, DBNL, MPHOSPH6, ERICH1, DESI1, BCR, CNIH2, TUBGCP6, RSU1, MIX23, SGTA, EMP1, NDUFAF4, LYPLAL1, SFT2D1, CRIP2, ZEB1, PNO1, STK17A, LY75, JAZF1, MARK2, MED25, ATP6V0C, CNN3, TRIM44, CD226, LIN37, MRPS33, WNT10A, PHF12, SELPLG, ANKRD28, BRAF, OLA1, UNC13D, RALB, IL17RA, TMEM115, SETD1B, ANTXR2, UTP14A, TMEM43, PANK4, UBE2O, ATIC, UNC119B, DPP7, ENO1, ATP2B1, PSMB10, F5, RXYLT1, TBX21, EXOC2, FBXL14, XAB2, TMEM97, CTSB, B3GALT2, GMIP, MINPP1, MXD4, NRDC, SPTBN1, DYNC1I2, CHM, RNF216, ORAI2, NFIL3, MRPL1, PSMA5, RBM45, BRD9, TSPAN2, CHAC2, PNPT1, LYPLA1, FGD3, SNX5, KLF3, TMEM106B, UEVLD, TLE3, NUDCD1, B3GAT3, AGL, MAN2C1, RHOF, PCK2, WDR12, P2RY10, BIN1, EIF2S2, ALDH18A1, CST7, SLC10A3, TM2D3, ARMC10, FXYD5, TCF25, TECR, DYRK1B, FDPS, GTPBP1, CTLA4, RNF166, TAF9, INO80B, CD44, LDB1, ADA, SF3A2, ABTB1, EIF4G3, UCP2, UBXN1, PDCD5, UBE2L6, DHCR24, TMBIM1, BOLA3, PSME2, ACAT2, TBCA, GDPD5, TOM1, SGSM2, LSP1, SDHAF3, SIVA1, ZNF544, RUVBL1, VPS45, AKAP8L, TLE4, GSPT2, GRK5, LIPA, CD274, RSRC1, ARHGAP31, MMD, H1-2, MRPL11, MED15, TRA2B, SRCAP, IQSEC1, PXN, BCL2A1, FRMD8, SRSF3, RASSF1, CLK3, ETFA, PPP6R1, XPC, IDS, INSIG1, ARRDC2, WDR7, NDFIP2, CCDC91, EGLN2, GBP2, MTX2, KRT10, JOSD1, TOB1, B4GALT1, GOT2, CD84, STRN4, CD5, RGS1, AHNAK, MRPL48, WDR48, MGRN1, HDHD2, GSK3A, PIGK, TBC1D10A, SBF1, INTS7, OSTM1, RBM38, WDFY2, ARRB2, HYCC2, FBXO32, TMEM208, RABAC1, RAB35, SNX10, UPP1, CETN3, SIGIRR, ADPRS, KLF2, RMDN1, LRPAP1, CRY1, CTDP1, PRRC2B, RRP15, LTA4H, FRAT2, SRSF1, HEG1, NDUFB3, GART, SCD, LEMD2, CRYZ, NDUFAF2, BRD3, PIK3R5, CCPG1, IRF4, NCOA7, EEF1D, EPHA4, ZBTB18, LIMA1, PLP2, HSD17B12, LPAR6, PYGO2, BIRC2, PMEPA1, PHC2, ITPKB, SLC25A33, ITGA5, UNC119, LFNG, TSPAN31, CD37, PHF13, AGPAT5, MSMO1, VPS41, TCIRG1, LAMP3, ARRDC1, IFIT3, CLIC4, PLSCR1, NUBP2, ARAF, RASSF3, MZT2B, MADD, LRRC8A, MINK1, CTDSP1, FAM193B, NEMP1, CYP51A1, ORAI1, SUSD3, S100A10, CYTH3, IL6R, ZBTB7A, CCL22, TSC22D3, PBX4, BICDL1, BST2, DHCR7, DUSP1, BCL9L, STARD4, MSH5, ACSL5, NETO2, R3HDM1, HRAS, RNFT1, RDX, RPL18, TUBB2A, ACTR3, SASH3, RPL28, GTF2H3, PINK1, RWDD2B, ZNF335, MIDN, TUBE1, MAPKAPK2, CCR7, RPF2, IARS1, TSPYL2, ARL5A, PUM3, PFKFB3, SIRT2, TBC1D10C, PTGER2, C1QBP, HSD17B4, ARMC7, CSNK1G2, ZFYVE27, HNRNPUL1, UTP3, GTF2H2C_2, KLF6, KCTD21, CRTC2, ELOF1, PDCL3, CCAR2, CHMP1A, MTPAP, MAPKAPK3, MAPKAP1, TMEM192, MTHFD1, RIDA, ZER1, SFXN1, PSME1, FTO, VPS36, MRPS31, LIMK2, CYB5R3, IL32, VAT1, PDCD2L, GAR1, BTBD2, ABTB3, OXCT1, CAMK2D, RAP1GDS1, EEF2, NFYB, USP3, PUS3, TFDP1, CXCR4, ATG14, HCAR1, EDC4, ERH, CLEC2B, PIK3IP1, FAM89A, CD82, LMNB1, BRD1, ANXA1, TBC1D10B, DYNC1H1, LENG8, VIM, WEE1, TRIB3, TAP2, MAF1, GAK, MYO9B, SH2D1A, ARHGAP45, TMBIM4, TNFRSF25, GNB2, CYTH4, DBI, ACTL6A, SIRT7, IFT20, FAM78A, SRM, DNAJB1, ZFP36L2, TXN, XPOT, INPP5K, ZRANB2, VBP1, SMPD4, PIN1, RORA, YPEL5, SCP2, FHOD1, PGM2L1, SLC39A14, ARHGAP4, CLC, WDR77, GK, SLC25A12, CXCR3, PHRF1, HADH, MICU1, CD6, PPP1R12C, INPP4B, DNAJC10, LSM2, SKI, ZBTB43, STK40, TMC8, ASNS, EGR2, SGK1, RCN1, MRTFA, PGAP6, CXXC1, MTMR2, SYVN1, SMS, JAM3, CHD1L, THAP4, POMT1, CDKN2D, FRMD4B, SNX11, PSAT1, NBL1, OASL, GPR171, LYSMD2, PLPP1, CHMP7, ENOSF1, TSPAN14, SLAMF6, IL15RA, MTHFD2, NBN, POP5, TES, LIMD2, TRIM39, EZR, PARP14, NLRP1, FBLN7, TUSC2, COMMD10, RASAL3, PLCB2, FBXO34, QDPR, BCL2L1, EEF1E1, UCHL5, TPPP, CORO7, RFX2, GUF1, MBD6, PHKB, BCL2, FAM110A, CTNNA1, DEF6, FHIP2B, TCF12, CHD2, MLH1, SQLE, NPTN, ABCG1, CA5B, ASCC3, CRIP1, TMEM126A, SH3BP5L, FDFT1, SACS, GBP5, TIMM9, ATG9A, DCTN3, TNIP1, EHD1, TSEN15, MGAT4B, ENOPH1, DAGLB, YPEL2, TIPIN, CERK, BAZ2A, PHF14, GTF3C1, MEF2D, ZNF276, TRNT1, SYTL1, ABHD17A, ATOSA, CRLS1, NDUFAF1, AKR1A1, CLPTM1, NXT2, IP6K1, NDUFB6, CISH, IFNGR2, MAP7D1, TRABD, CXCL9, ARFIP1, ZDHHC7, NCAPH2, MAPRE2, SLC1A5, LIG4, PTOV1, ITGB2, EIF2AK4, XAF1, POR, NARS2, NR1D1, POFUT2, ATP6V0D1, LMNA, NDRG1, XPO1, RHBDD2, DUSP5, ITGB3BP, ERN1, ST6GALNAC1, LSM6, MBNL2, SUN2, IL11RA, LDLR, TOLLIP, RHBDD1, AQP3, DDX10, METTL8, CDKN1A, IPO11, BATF3, PTGER4, MAPRE3, TCEA1, PIK3CA, LYAR, LPAR2, ICAM1, TNRC6C, YPEL3, DNAJC15, SKIC8, TAGLN2, SOCS2, ETNK1, MAZ, RARA, CCT5, TCP11L2, SLC7A6, UBE2F, CIB1, WDR3, PRDM1, VPS37B, TAF1C, KDM2A, PRKCSH, PARP9, NUDT16L1, WDR41, RASGRP2, FAM117A, CDK6, MKNK2, SRXN1, SAMD4B, PLEC, ATP5MC1, GALNT7, APBB1, RPS19, RELB, HSPD1, MAP3K3, BIN3, AP1AR, ZNF75D, ME2, MYLIP, ELF4, TESK1, KDM6B, ZNF395, LCP1, RIPK2, ARID3B, SEH1L, UBE2V2, TRIM69, ARHGAP9, TARS1, OSBPL8, PLPBP, PLEKHF1, DCAF15, CISD1, SIRAL2, PMS1, NABP2, SAFB2, TMEM64, CWC27, SLC37A3, FAM114A2, FLNA, FZR1, CTSW, GRAMD1A, SNX25, FAM53B, USF1, SLC12A7, ZHX2, ZNF22, MAN1A1, MRPL35, RANBP1, NAA60, AP1M1, DPP4, PPP1R15A, RIPOR1, SGSH, SYTL2, KLHL21, HINFP, HERC4, ICOS, CLIP1, B2M, RALGDS, STING1, SDAD1, LSR, MSH3, ZYX, PRDX3, EEIG1, AXIN1, COX5A, WIPI2, STARD3, ALG8, GRAP, CHCHD3, SRFBP1, RAD51C, RNF40, SPSB3, AHRR, HIPK1, ULK1, SMAD7, STMN3, STAT1, GLRX3, ANXA4, ACAP1, S1PR4, METTL1, RNF144A, ZNG1B, ESF1, NUDT19, FBXO22, ARHGEF1, EPRS1, THOC7, SQSTM1, MAP2K7, GTF2F1, SLCO3A1, TJAP1, NAMPT, LMBR1L, PHF6, MACO1, COQ10A, ENOX2, LRCH4, HAGH, ECHDC1, FMNL1, S100A11, CD69, GBE1, ATG13, CARD11, UBXN6, IER3, TMEM184B, TNFSF10, DGCR2, DNM2, INPPL1, BSDC1, RETREG3, EGR3, CXCL10, PTER, LARS1, PNMA1, SPNS1, PPA1, PLEKHM2, AK2, TBCK, FBXW5, SMPD1, TRIM8, PIGW, F11R, EMP3, PAK1IP1, GIGYF1, ID3, IDI1, POLRMT, GBP6, SNUPN, PLSCR3, GABARAPL1, TLE5, GTF3C5, PERP, MYADM, SART1, ADAM8, IL22, GTF3C3, LZTFL1, CSTF2T, PPA2, CDKAL1, FURIN, E4F1, SEMA4C, PUS7, RANBP3, YJU2B, LIME1, P2RX7, BYSL, ID2, PLEKHA2, DHRS3, PIGU, TAF4, TMUB1, FXR2, NIT2, BAD, ALDH3A2, MTHFD1L, FBXO4, SHQ1, PRMT3, ADK, ZC3H12A, OTUD6B, PBXIP1, NCOA3, ATP2A3, TMEM222, MAP3K2, ZBTB17, GLIPR1, SOCS1, NABP1, LTBP3, MECP2, PAICS, RPL22L1, SH2D3C, IL2RA, IFI35, SNRNP70, MRPL58, EEIG2, RAD50, RELA, AMPD2, FCHSD1, THAP7, HIGD1A, POLR2A, HOXB2, ANKRD13D, STAU2, TGIF1, ZFP36, ITPRIPL1, NOP53, KIF22, MBP, AKNA, PSMA2, BTLA, LMF2, PGM2, JUND, STRBP, N4BP1, SAMD9L, NSMCE4A
Column: supp_gkr444_Table_S1_Activation_specific_genesets.xlsx-common_activation_signature-Symbol
Caption: Supplementary Data

Paper: PMC3185410 (part 2 of 2)
